Paper: PMC12109049
Source: Rummagene, which extracts columns of genes from supplementary tables. Genes are given as human symbols even where the study used another organism, and not in the table's order.

Column: biology-14-00496.nxml-Table_1-Unnamed_0; biology-14-00496.nxml-Table_2-Unnamed_0
Genes (6): NOD2, GNPTAB, IRF6, DAO, OCLN, TJP1
